Paper: PMC3528008
Source: Rummagene, which extracts columns of genes from supplementary tables. Genes are given as human symbols even where the study used another organism, and not in the table's order.

Column: 1755-8794-5-23-S6.xls-Tabelle1-Permutation_5
Caption: in the list of differentially expressed genes for any of the permutations (Additional file **6**)  Additional file 6Table S3. Differentially expressed genes calculated with LIMMA for 20 permutations  Click here for file
Genes (236): TEX264 SPINK6 UGT1A8 COPS7A DACH2 PEG3 MRPS27 SNCB ESYT2 OAZ2 CCDC69 ATP6V1B2 AP1S3 TPCN2 OMP NDUFAF6 CISH UMPS KRT33B CAAP1 LGR6 DGKZ ESPNL DHPS RPS24 TNNC2 CYB561D1 SYNPO2L FGF16 TCF21 CASP4 S1PR2 RNF14 PIGA COX18 ELOVL7 MED14 SEC61G LUC7L CYTH3 STMP1 MTF2 KCTD10 VLDLR MED21 KIF3A GGA1 DTL TNP2 PSMC3 MAGEC3 ALDH1A2 ZBTB18 CTXN3 ANKRD7 UCP3 FAT3 MRPL33 C2CD4A CROT ZNF160 CCDC78 B3GNT5 CD14 PLEKHO2 TMEM168 TUSC3 SLITRK6 TCEAL9 DYNC1LI1 LARP7 SDHC CHMP4C ZNF14 NR6A1 PRPH2 SCARA3 NTN4 MORN4 ABCC12 AKT3 OLIG3 TMEM209 ANXA9 CD44 RMND1 ID1 BMPR2 SNAP29 MDK IL7R ERI1 LRRC57 TAF1A GCLC DHX40 SAMM50 JPH3 CEP170 PDZD11 SOWAHA WNT8B ZFAND2B DGKD PDE6D STX6 ATAD3C H2BC15 TLR7 RB1 SRGAP3 HOXD13 MTNR1A ZNF558 NDST3 CSF2 STK11IP COQ10B PPM1L BSN HTR1D DHDDS PDCD2 SAG PIAS3 DNAJA1 EHBP1 CRP SLC16A11 IFNK SERGEF AMELX GPER1 TTC3 DDN C20orf144 ALX3 LIMCH1 SMYD2 MORF4L2 MAT2B HTT AP5M1 SLC36A1 EPO BNIP3L CHPF PLA2G2A NR1H3 TGFBR2 PRR29 DUOX2 SRD5A3 PIK3R5 NRXN2 CYP2J2 GPR85 MKRN2 RAB15 COL4A5 CHRNA3 NFATC4 PPARGC1A TMEM154 PLPP6 IFNA1 FXYD6 PRM1 GPM6B TMEM33 ABLIM2 OR7D2 SPHKAP SIGLEC5 RETREG2 NRF1 SLC35B2 KCNS3 LIMK1 TAAR5 XYLB NCAPH NSUN3 ACO1 MFAP2 SLC1A2 PLXNC1 CRHR2 MDH2 IGFBP3 ST7L CPXM2 PRSS58 GPRIN3 B4GALT1 MTX3 GMFB APOLD1 ALKBH4 SHMT2 TTC14 AP3M2 ZKSCAN5 CLIC2 AGPAT5 ALKBH8 SPCS3 CHD3 KLHL1 CRTAP GRB10 TRPC5OS ADK SRA1 HYAL4 PPARG ARF4 LIAS ZNF184 SERPINA7 SOCS1 CNTROB DRD5 MPV17L TM2D1 GLP2R TMEM229B HIF1AN HAX1 ACOX3 MYL10 PCGF3 PDE1C PPTC7 SECTM1 WSCD1

Column: 1755-8794-5-23-S6.xls-Tabelle1-Permutation_7
Genes (48): RBPMS RMND1 TAF1A AP3M2 MORF4L2 SECTM1 ATP6V1B2 AMELX ARSA SRXN1 COX6B1 COPS5 WNT8B HAX1 IRX3 IFNA1 DMRT2 CD14 HAUS8 GRB10 TCF21 ADAM19 ESYT2 FGF16 MED21 RNF122 CPXM2 ZNF184 NDUFAF6 PIK3R5 SLC25A14 COQ10B CBR4 ZNF207 TNNC2 ELAVL3 STX6 DNAJA1 B4GALT1 PRPH2 DACH2 HTT SOX30 PIGA PLA2G2A COL4A5 ERI1 NFATC4

Column: 1755-8794-5-23-S6.xls-Tabelle1-Permutation_8
Genes (18): LGR6 AP3M2 MORF4L2 CPXM2 SECTM1 DTL GPRIN3 MTNR1A ZNF184 MED21 B4GALT1 PPARG DNAJA1 FGF16 ESYT2 AMELX CCDC78 SPHKAP

Column: 1755-8794-5-23-S6.xls-Tabelle1-Permutation_12
Genes (27): AP3M2 DTL ALX3 ERI1 SECTM1 NDUFAF6 HTT COL4A5 ZNF184 IFNA1 TCF21 PRPH2 PLA2G2A FGF16 LIMCH1 CCDC78 CPXM2 TTC3 LIMK1 GPRIN3 ESYT2 MORF4L2 B4GALT1 AMELX LGR6 CRTAP DNAJA1

Column: 1755-8794-5-23-S6.xls-Tabelle1-Permutation_13
Genes (8): SECTM1 CPXM2 NDUFAF6 MORF4L2 B4GALT1 TAF1A IFNA1 AP3M2

Column: 1755-8794-5-23-S6.xls-Tabelle1-Permutation_16
Genes (30): CPXM2 B4GALT1 DMRT2 NDUFAF6 CRTAP UCP3 PIK3R5 LGR6 TCF21 ERI1 HAX1 AMELX COL4A5 FGF16 CCDC78 ESYT2 TAF1A STX6 IFNA1 PRPH2 RMND1 LIMK1 ZNF184 SECTM1 DNAJA1 HTT DACH2 MORF4L2 ALX3 AP3M2

Column: 1755-8794-5-23-S6.xls-Tabelle1-Permutation_18
Genes (5): CPXM2 AP3M2 SECTM1 B4GALT1 PDCD2

Column: 1755-8794-5-23-S8.xls-Tabelle1-Unnamed_1; 1755-8794-5-23.nxml--SYMBOL; 1755-8794-5-23.nxml--Symbol; 1755-8794-5-23-S5.xls-Blatt1-Unnamed_0
Caption: In addition to the differential expression between RA and OA after BC for the **8**  Additional file 8Table S4. Mann–Whitney U tests for the comparison between RA and OA in a), or for the comparison between TNF-α and TGF-β1 in b); +, significant difference; -, lack of significant difference; *, significance test is not applicable (technical replicates)  Click here for file
Genes (8): COL11A1 TINAGL1 COL27A1 COL5A2 COL1A2 COL1A1 BGN COL3A1
